Paper: PMC8913725
Source: Rummagene, which extracts columns of genes from supplementary tables. Genes are given as human symbols even where the study used another organism, and not in the table's order.

Column: Table_3.xls-Sheet1-Gene
Caption: We identified 105 metabolism-related lncRNAs by correlation Pearson analysis, as shown in **Additional File Table 3**  105 metabolism-related lncRNAs were identified  Click here for additional data file
Genes (54): ACP5, ACY1, ACYP1, ADCY9, ADH1B, ALDH1B1, AOC3, AOX1, BAAT, CMPK2, CPT1B, CYP2C9, CYP2J2, DHDH, DNMT1, ENPP2, ENTPD1, ENTPD8, FLAD1, HAGHL, HPD, HPGDS, INMT, ITPKA, MAT2A, MIF, MTHFD1L, MTHFD2, NPR1, PAFAH1B3, PDE1A, PDE2A, PDE3A, PDE3B, PDE5A, PGP, PLA2G5, PLCD4, POLA2, POLE, POLE2, POLR2H, POLR3G, PPAT, PRIM1, PTGIS, PTGS1, PYCR1, PYCR3, PYGM, SGPL1, SPHK1, TYMP, TYMS
